Paper: PMC2561044
Source: Rummagene, which extracts columns of genes from supplementary tables. Genes are given as human symbols even where the study used another organism, and not in the table's order.

Column: 1471-2199-9-78-S7.xls-Statistics_1-Unnamed_1; 1471-2199-9-78-S7.xls-Sheet1-Unnamed_0
Caption: of stable HKGs using three authorized programs (geNORM, NormFinder, and BestKeeper) (additional files 6, **7**)  Additional file 7Candidate reference genes for normalization and the best combination of two genes listed according to their expression stability calculated by the NormFinder program using the unknown rhesus monkey samples for validation  Click here for file
Genes (7): HMBS, HPRT1, ACTB, YWHAZ, GAPDH, TBP, RPL32

Column: 1471-2199-9-78-S3.xls-Sheet1-Additional_file_3_Efficiencies_calculated_from_the_slop_of_dilution_curve; 1471-2199-9-78.nxml--Gene; 1471-2199-9-78.nxml--Gene_name; 1471-2199-9-78.nxml--Gene_name_1
Caption: 115%. Overall, similar efficiency levels were observed between human and rhesus samples (additional file **3**)  Additional file 3Efficiencies calculated from the slopes of dilution curves  Click here for file
Genes (8): HPRT1, RPL13A, GAPDH, HMBS, TBP, YWHAZ, RPL32, ACTB

Column: 1471-2199-9-78.nxml--Symbol
Caption: is another reference tool for identifying the ideal normalization genes among various candidate HKGs [2**3**]  Candidate reference genes for normalization and the best combination of two genes listed according to their expression stability calculated by the NormFinder programRPL32GAPDHACTBTBPYWHAZHMBSRPL13AHPRT1
Genes (7): YWHAZ, HPRT1, HMBS, ACTB, RPL13A, GAPDH, TBP
